Paper: PMC6750928
Gene lists read by software from the paper's tables and supplementary files (Rummagene). Names were converted to human gene symbols, whatever the organism studied; row order is not kept.

Column: aaw2778.nxml--Abbreviation
Caption: (MRLCIPQVLLALFLSMLTGPGEG) in place of the native signal sequence, which was determined using SignalP 4.1 (**Table 2**)  Length of native signal sequence of each secretin-like GPCR and ADGRF5ADCYAP1R1ADGRF5CALCRLCALCRCRHR1CRHR2GIPRGCGRGLP1RGLP2RGHRHRPTH1RPTH2RSCTRVIPR1VIPR2
Genes (22): ACKR5, ADCYAP1R1, ADGRF5, CALCR, CALCRL, CCR5, CCR7, CRHR1, CRHR2, CXCR3, CXCR4, GCGR, GHRHR, GIPR, GLP1R, GLP2R, GPR4, PTH1R, PTH2R, SCTR, VIPR1, VIPR2

Column: aaw2778.nxml--GPCR
Genes (16): ADCYAP1R1, ADGRF5, CALCR, CALCRL, CRHR1, CRHR2, GCGR, GHRHR, GIPR, GLP1R, GLP2R, PTH1R, PTH2R, SCTR, VIPR1, VIPR2
